Gene lists read by software from the paper's tables and supplementary files (Rummagene). Names were converted to human gene symbols, whatever the organism studied; row order is not kept.

Genes (7): LPL BOC HOXD4 GABRE KCTD4 CXCL8 TIPE3
Column: ijms-23-01967.nxml--Top_10_Upregulated_Protein-Coding_Genes_in_LPA_Treated_MDA-MB-231
Caption: IL-8 because of the highest ranked candidate, which contains the target sequence of NFAT (**Table 1**)  The table represents top ranked list of LPA-upregulated protein-coding genesGene_Short_NameGABRETNFAIP8L3IL8KCTD4HNRNPA1P33IFITM4PCAHMLPLHOXD4BOC

Paper: PMC8877950
